Gene lists read by software from the paper's tables and supplementary files (Rummagene). Names were converted to human gene symbols, whatever the organism studied; row order is not kept.

Genes (37): ABL2 BMX BTK CDK13 CDK14 CDK17 CDKL1 CDKL2 CDKL3 CDKL5 CHUK CSK EPHA2 EPHA4 EPHA5 EPHA8 EPHB1 EPHB2 EPHB3 EPHB4 FYN GAK HCK HIPK2 LYN MAP2K5 MAP2K7 MAP3K20 MAP4K4 MINK1 MKNK1 MYO3A NTRK3 SIK2 STK35 TNK2 TXK
Column: elife-86189-fig6-data1.xlsx-DiscoverX_KdELECT_Analyses-Kinase
Caption: the 90% on-target activity threshold. We report all off-target Kd values that were tested (**Figure 6—source data 1**)  Inhibitor combinations are potent and more selective than the most selective single compound for multiple targets.The selectivity of Mixtures A and B are compared to the most selective single inhibitor that is sufficiently potent (Kd < 111 nM at all targets) for each respective target set. Fold-selectivity is the potency at an off-target divided by the potency of the least potently inhibited on-target of a given compound or mixture. Fold-selectivity advantage is the fold-selectivity of each mixture divided by the fold-selectivity of the corresponding most selective single compound at a particular off-target. For example, Mixture A is 22.97-fold more selective for FYN than BMX, while dasatinib is only 1.77-fold more selective for FYN than BMX, yielding a fold-selectivity advantage of 12.96 for Mixture A versus dasatinib at this off-target kinase. A total of 22 kinases were considered for validating each mixture; 4 on-target kinases and 18 off-target kinases for Mixture A, and 2 on-target kinases and 20 off-target kinases for Mixture B

Genes (37): ACVR1 BRSK2 CDK17 DDR1 EPHA5 ERBB4 FGFR2 FLT3 FLT4 GAK KIT LIMK1 MAP3K20 MAPK10 MAPK8 MAPK9 MARK1 MARK4 PIK3CB PLK1 PLK2 PLK3 PRKCD PRKD2 RIPK2 ROCK1 ROS1 SLK STK11 STK16 TESK1 TLK1 TLK2 TNNI3K TXK TYK2 VRK2
Column: elife-86189-fig4-data1.xlsx-MMS_Single_Target_Analyses-Unnamed_1
Caption: Kinases with significant improvements in off-target effects using combinations of inhibitors by chemogenomic source dataset.Kinase targets were assessed using combinations of inhibitors across four individual datasets: PKIS2-645, Davis et al., Klaeger et al., and Karaman et al. The tight penalty distribution and medium penalty distributions were used. Five technical replicates were performed for all analyses. Kinase targets were ranked within each dataset by the total improvement using both penalty distributions

Genes (12): ABL1 BRAF CAMK1 JAK1 KIT LRRK2 MAPK11 MAPK14 PKN1 PRKCQ RPS6KA1 RPS6KA6
Column: elife-86189-fig5-data1.xlsx-NanoBRET_in_cellulo-In_cellulo; elife-86189.nxml--Target
Caption: NanoBRET in cellulo and lysed mode compound and compound combination activity.The cumulative activity each compound and the equimolar combination of compounds was studied via an 11-point in-cell NanoBRET target engagement assay for MAPK14 and the set of major off-targets defined by multicompound–multitarget scoring (MMS) analysis. The assay was performed in cellulo and using cell lysate. A conservative 50 µM cutoff was imposed for reporting all in cellulo EC50 values. The cumulative activity of the three compounds was calculated for each kinase using the same method as in the MMS protocol with the average EC50 of each compound for each kinase. The cumulative activity and cumulative EC50s for both the in cellulo and lysed mode experiments are indicated, along with the average observed EC50s. N/A indicates that a value could not be calculated due to an EC50 > 50 µM for one or more of the single inhibitors

Genes (7): CAMK1 JAK1 LRRK2 MAPK11 MAPK14 PKN1 RPS6KA6
Column: elife-86189-fig5-data1.xlsx-NanoBRET_lysed_mode-Lysed_mode; elife-86189-fig5-data1.xlsx-Combination_EC50_Predictions-Unnamed_1

Paper: PMC10769483
